Gene lists read by software from the paper's tables and supplementary files (Rummagene). Names were converted to human gene symbols, whatever the organism studied; row order is not kept.

Genes (26): ACKR3, BPI, BTNL3, CCDC83, CLCNKB, CLEC4E, CRYBB1, GCM1, HES4, HYLS1, KANSL1, KLRF2, LZTS1, MARCKS, MATN1, OLR1, PECAM1, PRSS33, PTGDR2, S100A9, SHISA8, SPRYD7, SSTR3, TEDDM1, THAP7, TPSAB1
Column: ADVS-12-2405087-s001.pdf-0-AC002059_11

Paper: PMC11809327
